Paper: PMC4388675
Gene lists read by software from the paper's tables and supplementary files (Rummagene). Names were converted to human gene symbols, whatever the organism studied; row order is not kept.

Column: pone.0122271.s010.pdf-0-Unnamed_0
Caption: protein-coding variants or restricted to variants predicted to be damaging (P>0.01; Fig 3 and **S4 Table**)  Gene-based association results, restricted to nonsense and missense variants with MAF<0.5% and predicted to be possibly or probably damaging in PolyPhen-2 and SIFT.(PDF)  Click here for additional data file
Genes (9): CDC37, ICAM1, ICAM3, ICAM4, ICAM5, PDE4A, RAVER1, S1PR5, TYK2
